Paper: PMC7501055
Source: Rummagene, which extracts columns of genes from supplementary tables. Genes are given as human symbols even where the study used another organism, and not in the table's order.

Column: mmc1.docx-0-Genes
Genes (10): LIN7A CDKN1A NGF CCNA2 BDNF VEGFA FOS MAP1B GAPDH TCF4
